Paper: PMC2775422
Gene lists read by software from the paper's tables and supplementary files (Rummagene). Names were converted to human gene symbols, whatever the organism studied; row order is not kept.

Column: nihms123666.nxml--Gene_s
Caption: at a threshold of P < 5 × 10−8 (see Supplementary Methods, p. S16). **Table 1**  MGS GWAS resultsEuropean-ancestry analysisCENTG2NTRK3EML5MXRA5ADIPOR2PTPN21ZNF518JARID2African American analysisERBB4CBX2DDX31C10orf59GTF3C4TRPA1NRG1ELP3TNIK
Genes (17): NRG1, RNLS, CBX2, JARID2, TNIK, DDX31, EML5, ZNF518A, NTRK3, ADIPOR2, GTF3C4, MXRA5, AGAP1, PTPN21, ELP3, TRPA1, ERBB4
